Paper: PMC3196550
Gene lists read by software from the paper's tables and supplementary files (Rummagene). Names were converted to human gene symbols, whatever the organism studied; row order is not kept.

Column: NIHMS311153-supplement-1.doc-0-Supplementary_Table_1_De_novo_mutations_identified_in_22_control_trios
Caption: Our de novo mutation detection pipeline is depicted in **Supplementary Figure 1**
Genes (8): CPSF4, DGKA, KAZALD1, LY75, MAP3K5, MARF1, MYO5B, SCARB1

Column: NIHMS311153-supplement-1.doc-1-Supplementary_Table_2_Phenotypic_variables_in_cases_with_de_novo_mutations_11
Caption: Our de novo mutation detection pipeline is depicted in **Supplementary Figure 1**
Genes (16): ADCY7, DGCR2, EDEM2, ESAM, FAM3D, INPP5A, LAMA2, MAGEC1, OR4C46, PAG1, PITPNM1, PML, RB1CC1, SLC26A7, THBS1, TRAK1

Column: nihms311153.pdf-1-Gene_Symbol
Genes (27): ACOT6, ADCY7, CFAP65, COL3A1, DGCR2, DPYD, FAM3D, FASTKD5, GPR153, KLF12, MAGEC1, NPRL2, OR4C46, PAG1, PITPNM1, PLCL2, PML, RGS12, SAP30BP, SLC26A8, TEKT5, THBS1, TRAK1, TRRAP, UGT1A3, WDR11, ZNF530

Column: nihms311153.pdf-2-Gene_Symbol
Genes (12): ADAMTS3, ADGRF4, AFG2A, CELF2, EDEM2, ESAM, INPP5A, LAMA2, MTOR, RB1CC1, SLC26A7, VPS35

Column: nihms311153.nxml--Gene_Symbol
Caption: point mutations (33 SNVs and 1 dinucleotide substitution) and 4 de novo in/del candidates (**Table 2**)  De novo mutations identified in 53 SCZ triosPLCL2WDR11DPYDOR4C46UGT1A3FAM3DKLF12ADCY7GPR153PMLSLC26A8CCDC108TRAK1FASTKD5DGCR2ACOT6PITPNM1NPRL2MAGEC1TRRAPCOL3A1GIFTEKT5THBS1PAG1RGS12SAP30BPZNF530MTORINPP5AEDEM2CELF2SLC26A7VPS35ADAMTS3GPR115SPATA5RB1CC1LAMA2ESAM
Genes (39): ACOT6, ADAMTS3, ADCY7, ADGRF4, AFG2A, CELF2, CFAP65, COL3A1, DGCR2, DPYD, EDEM2, ESAM, FAM3D, FASTKD5, GPR153, INPP5A, KLF12, LAMA2, MAGEC1, MTOR, NPRL2, OR4C46, PAG1, PITPNM1, PLCL2, PML, RB1CC1, RGS12, SAP30BP, SLC26A7, SLC26A8, TEKT5, THBS1, TRAK1, TRRAP, UGT1A3, VPS35, WDR11, ZNF530
